Paper: PMC6737160
Source: Rummagene, which extracts columns of genes from supplementary tables. Genes are given as human symbols even where the study used another organism, and not in the table's order.

Column: 41419_2019_1898_MOESM18_ESM.xlsx-Hoja1-Supplementary_Table_4_Results_from_the_univariate_Cox_regression_model_for_OS
Caption: with high levels of THY1, SNAI1, ITGA6, and CDKN1A presented worse OS (Supplementary Table **S4**)  Supplementary Table S4
Genes (14): DLL4, KLF4, CTNNB1, GSK3B, THY1, JAG1, NANOG, MMP9, CD44, NOTCH1, JUNB, ALDH1A1, NOTCH3, MDM2

Column: 41419_2019_1898_MOESM16_ESM.xlsx-Hoja1-Supplementary_Table_2_TaqMan_Gene_Expression_Assays_used_in_gene_expression_analyses
Caption: CSC-related genes on a Roche LightCycler®480 II system (Roche Ltd., Basel, Switzerland) (Supplementary Table **S2**)  Supplementary Table S2
Genes (53): WNT5A, CCND1, VIM, WEE1, MYC, DKK1, HES1, ABCG2, NOTCH3, ALDH1A1, HPRT1, SHH, NOTCH2, CD44, CEACAM5, SNAI1, WNT3, NANOG, SOX2, ACTB, JAG1, HEY1, GSK3B, CDKN2A, BMI1, PTCH1, FZD7, DLL4, THY1, MUC1, POU5F1, MMP2, ALCAM, NOTCH1, WNT2, LIN28B, ITGA2, SMO, CDKN1B, GAPDH, GUSB, MDM2, WNT1, NUMB, ITGB1, MMP9, GLI1, ITGA6, PROM1, CDKN1A, DLL1, KLF4, CDH1
